Paper: PMC11737067
Gene lists read by software from the paper's tables and supplementary files (Rummagene). Names were converted to human gene symbols, whatever the organism studied; row order is not kept.

Column: 13073_2024_Article_1425.nxml-Table_1-Consequence_s
Genes (9): GJB7, GJC2, GJB3, GJB5, GJA10, GJA5, GJA3, GJD3, GJE1
